Source: Rummagene, which extracts columns of genes from supplementary tables. Genes are given as human symbols even where the study used another organism, and not in the table's order.

Genes (1914): A1BG, A2M, A2ML1, AAMDC, AARS1, ABCE1, ABCF1, ABHD14A, ABHD14B, ABI1, ABLIM1, ABRACL, ABRAXAS2, ACAT2, ACE, ACLY, ACO1, ACP1, ACP2, ACP3, ACP5, ACSS2, ACTB, ACTN1, ACTN2, ACTN4, ACTR1A, ACTR1B, ACTR2, ACTR3, ACY1, ACYP2, ADAM10, ADAM15, ADAM9, ADGRG1, ADGRG6, ADGRV1, ADH1C, ADH5, ADH7, ADI1, ADIPOQ, ADIRF, ADK, ADPRS, ADRM1, ADSL, ADSS2, AFM, AGA, AGL, AGR2, AGRN, AGT, AHCY, AHCYL1, AHNAK, AHSG, AIMP1, AIP, AK1, AK2, AK3, AKR1A1, AKR1B1, AKR1C1, AKR1C2, AKR1E2, AKR7A2, ALAD, ALB, ALCAM, ALDH16A1, ALDH1A1, ALDH1A3, ALDH1L1, ALDH3A1, ALDH7A1, ALDH9A1, ALDOA, ALDOC, ALG3, ALPL, ALYREF, AMBP, AMDHD2, AMPD3, AMY1A, AMY2B, ANG, ANGPTL1, ANGPTL7, ANKRD13A, ANO1, ANP32A, ANP32B, ANPEP, ANXA1, ANXA11, ANXA2, ANXA3, ANXA4, ANXA5, ANXA6, ANXA7, ANXA8, ANXA8L1, ANXA9, AP1B1, AP1G1, AP1M2, AP1S1, AP2A1, AP2A2, AP2S1, AP3B1, APCS, APEH, APEX1, API5, APOA1, APOA2, APOA4, APOB, APOBEC3A, APOC1, APOC3, APOD, APOE, APOF, APOH, APOL1, APOM, APP, APRT, AQP5, ARCN1, ARF1, ARF4, ARF5, ARF6, ARFIP1, ARG1, ARHGAP1, ARHGDIA, ARHGDIB, ARL1, ARL3, ARL8A, ARPC1A, ARPC1B, ARPC2, ARPC3, ARPC4, ARPC5, ARPC5L, ARPIN, ARRB1, ARRDC1, ARSA, ASAH1, ASL, ASPG, ASS1, ATG3, ATG7, ATIC, ATP1A1, ATP1B1, ATP5F1A, ATP5F1B, ATP5ME, ATP5PO, ATP6AP1, ATP6AP2, ATP6V1A, ATP6V1B2, ATP6V1C1, ATP6V1D, ATP6V1E1, ATP6V1G1, ATP6V1H, ATRN, AZGP1, AZU1, B2M, B3GALNT1, B3GALT5, B3GAT3, B3GNT2, B3GNT3, B3GNT7, B4GALT1, B4GALT4, B4GAT1, BAG1, BAG3, BAG5, BAG6, BAIAP2, BANF1, BAX, BBOX1, BCAR1, BCAS1, BCAT2, BCL2L13, BDH2, BID, BKGD, BLMH, BLTP2, BLVRA, BLVRB, BMP3, BOLA2, BPI, BPNT1, BRK1, BROX, BST1, BTD, BTF3, BTF3L4, BZW1, C16orf89, C1GALT1C1, C1QA, C1QB, C1QC, C1QTNF1, C1R, C1RL, C1S, C1orf116, C2, C3, C4A, C4B, C4BPA, C5, C6, C6orf132, C7, C8A, C8B, C8G, C9, CA13, CA2, CA6, CA8, CAB39, CAB39L, CACYBP, CAD, CADM4, CALM1, CALML3, CALML5, CALR, CALU, CAMK2D, CAMP, CAND1, CANT1, CANX, CAP1, CAPG, CAPN1, CAPN2, CAPNS1, CAPNS2, CAPRIN1, CAPS, CAPZA1, CAPZA2, CAPZB, CARD9, CARHSP1, CARMIL1, CASP1, CASP14, CASP3, CASP6, CASP7, CAST, CAT, CBR1, CBX3, CCDC6, CCL28, CCS, CCT2, CCT3, CCT4, CCT5, CCT6A, CCT6B, CCT7, CCT8, CD14, CD2AP, CD44, CD46, CD55, CD58, CD59, CD5L, CD63, CD74, CD81, CD82, CD9, CDC37, CDC42, CDH1, CDK5RAP2, CDV3, CEACAM1, CEACAM5, CEACAM6, CEACAM7, CFB, CFD, CFH, CFHR1, CFHR2, CFI, CFL1, CGA, CHAD, CHI3L1, CHI3L2, CHID1, CHKB, CHMP1B, CHMP2B, CHMP3, CHMP4B, CHST1, CHST14, CIAPIN1, CIB1, CIRBP, CKB, CLDN3, CLDN7, CLEC3B, CLIC1, CLIC3, CLIC4, CLIC6, CLINT1, CLN5, CLSTN1, CLTA, CLTC, CLU, CMPK1, CNDP2, CNN2, CNOT12, COASY, COCH, COL12A1, COL18A1, COL6A1, COL6A2, COL6A3, COL9A3, COMMD4, COMT, COPA, COPB1, COPB2, COPE, COPG1, COPS2, COPS3, COPS4, COPS5, COPZ1, CORO1A, CORO1B, COTL1, CP, CPA4, CPB2, CPD, CPN1, CPN2, CPNE1, CPNE3, CPPED1, CPQ, CRABP2, CREG1, CRIP1, CRIP2, CRISPLD1, CRK, CRKL, CRNN, CRTAC1, CRTAP, CRYAB, CRYL1, CRYM, CRYZ, CSE1L, CSK, CSNK2A1, CSRP1, CST1, CST2, CST3, CST4, CST5, CST6, CSTA, CSTB, CTBS, CTNNA1, CTNNB1, CTNND1, CTPS1, CTPS2, CTSA, CTSB, CTSC, CTSD, CTSF, CTSG, CTSH, CTSL, CTSO, CTSS, CTSV, CTSZ, CTTN, CUL2, CUL3, CUTA, CXCL10, CXCL17, CYB5R1, CYCS, CYFIP1, CYRIB, DAG1, DARS1, DAZAP1, DBI, DBNL, DCD, DCN, DCPH1, DCPS, DCTD, DCTN1, DCTN2, DCTN4, DCTPP1, DCUN1D1, DCXR, DDAH1, DDAH2, DDB1, DDI2, DDOST, DDRGK1, DDT, DDX1, DDX17, DDX19A, DDX23, DDX39B, DDX3X, DDX6, DEFA1, DERA, DGKA, DHRS11, DHX15, DIABLO, DIAPH1, DIPK2A, DKK3, DKK4, DMBT1, DNAJA2, DNAJB1, DNAJB11, DNAJB9, DNAJC3, DNASE2, DNM2, DNPEP, DNPH1, DPP3, DPP4, DPP7, DPYSL3, DRG1, DRG2, DSC2, DSC3, DSG1, DSG2, DSG3, DSP, DSTN, DTD1, DYNC1H1, DYNLL1, DYNLRB1, ECHDC1, ECHS1, ECM1, EDA, EDN3, EEF1A1, EEF1A2, EEF1B2, EEF1D, EEF1G, EEF2, EFEMP1, EFEMP2, EFHD2, EFNA1, EGF, EGFL6, EHD1, EHD3, EHD4, EIF1AX, EIF2B1, EIF2S1, EIF2S3, EIF3A, EIF3B, EIF3C, EIF3D, EIF3E, EIF3F, EIF3G, EIF3H, EIF3I, EIF3K, EIF3L, EIF3M, EIF4A1, EIF4A2, EIF4A3, EIF4B, EIF4E, EIF4G1, EIF4G2, EIF4H, EIF5, EIF5A, EIF6, ELANE, ELAVL1, ELN, ELP1, EML2, EML4, ENO1, ENOPH1, ENPP3, ENPP4, ENSA, ENTPD3, EPB41L1, EPHA7, EPHX2, EPPK1, EPRS1, EPS8L1, EPS8L2, ERAP1, ERO1A, ERO1B, ERP29, ERP44, ESD, ETF1, ETHE1, EVPL, EWSR1, EZR, F11R, F12, F13A1, F2, F3, F5, F9, FABP5, FAH, FAM114A1, FAM20A, FAM3B, FAM3C, FAM3D, FARSA, FARSB, FASN, FAT2, FAU, FBLN1, FBLN2, FBLN5, FBP1, FBP2, FBXL8, FBXO2, FCGBP, FCRL5, FDPS, FGA, FGB, FGG, FH, FIS1, FKBP1A, FKBP3, FKBP4, FLG, FLG2, FLII, FLNB, FMOD, FN1, FN3KRP, FNTA, FOLH1, FOLR1, FSTL1, FTH1, FUBP1, FUCA1, FUCA2, FURIN, FUT3, FUT6, FZD2, G3BP1, G6PD, GAA, GALC, GALE, GALK1, GALM, GALNS, GALNT1, GALNT16, GALNT2, GALNT3, GALNT4, GALNT5, GALNT6, GALNT7, GALT, GANAB, GAPDH, GARS1, GART, GAS6, GBA1, GBE1, GBP1, GBP2, GC, GCA, GCHFR, GCLC, GCNT3, GDF5, GDI1, GDI2, GET3, GFPT1, GFUS, GGCT, GGH, GGT1, GGT6, GIPC1, GLA, GLB1, GLB1L, GLG1, GLIPR2, GLO1, GLOD4, GLRX3, GLTP, GLUL, GM2A, GMDS, GMPPA, GMPPB, GMPR2, GNA11, GNA13, GNAI2, GNAI3, GNAS, GNB1, GNB2, GNE, GNG12, GNPDA1, GNPDA2, GNPNAT1, GNPTG, GNS, GOLM1, GORASP2, GOT1, GOT2, GP2, GPC4, GPD1L, GPHN, GPI, GPNMB, GPRC5A, GPRC5B, GPRC5C, GPS1, GPX1, GPX3, GPX4, GRB2, GRHPR, GRN, GSDMB, GSDMD, GSN, GSPT1, GSPT2, GSR, GSS, GSTA1, GSTA2, GSTK1, GSTM1, GSTO1, GSTP1, GSTT1, GSTZ1, GUK1, GUSB, GYG1, H1-4, H1-5, H2AC11, H2AC21, H2AZ1, H2BC12, H2BC26, H3-3A, H3-7, H4C1, H6PD, HAGH, HARS1, HAS1, HBA1, HBB, HDGF, HDHD2, HDLBP, HEBP1, HEBP2, HERC4, HEXA, HEXB, HGD, HINT1, HK1, HLA-A, HLA-B, HLA-C, HLA-DRA, HMGB1, HMGB2, HMGB3, HNRNPA1, HNRNPA2B1, HNRNPA3, HNRNPAB, HNRNPC, HNRNPD, HNRNPDL, HNRNPH1, HNRNPH3, HNRNPK, HNRNPL, HNRNPM, HNRNPR, HNRNPU, HOMER2, HOPX, HP, HPR, HPRT1, HPX, HRG, HS3ST3A1, HS6ST1, HSD17B10, HSP90AA1, HSP90AB1, HSP90B1, HSPA13, HSPA1A, HSPA4, HSPA5, HSPA8, HSPA9, HSPB1, HSPD1, HSPG2, HTRA1, HUWE1, HYAL1, HYOU1, IARS1, ICAM1, IDE, IDH1, IDH2, IDUA, IFI30, IFI35, IFIT3, IFIT5, IFITM1, IFT25, IGF2R, IGFALS, IGFBP2, IGFBP3, IGFBP6, IGFBP7, IGLL1, IGSF10, IL18, IL19, IL1RAP, IL1RN, IL34, ILF2, ILF3, IMPA1, IMPDH2, INPP1, INPP4B, IPO5, IPO7, IQGAP1, IRF6, IRGQ, ISG20, ISOC1, IST1, ISYNA1, ITGBL1, ITIH1, ITIH2, ITIH3, ITIH4, ITPA, IVL, JCHAIN, JPT2, JUP, KARS1, KATNAL2, KERA, KHSRP, KIAA0319L, KIF21A, KIF5B, KLC1, KLK11, KLK5, KLK6, KLK7, KLKB1, KNG1, KPNA1, KPNA3, KPNB1, KRAS, KRT1, KRT10, KRT13, KRT14, KRT16, KRT17, KRT18, KRT19, KRT2, KRT24, KRT4, KRT5, KRT6A, KRT7, KRT78, KRT8, KRT9, KTN1, KYNU, LACRT, LACTB2, LAMC1, LAMP1, LAMP2, LAMTOR2, LAMTOR3, LANCL1, LAP3, LARS1, LASP1, LBP, LCN1, LCN2, LCP1, LDHA, LDHAL6B, LDHB, LFNG, LGALS3, LGALS3BP, LGALS7, LGALS9, LGALSL, LGMN, LHPP, LIFR, LIMA1, LIN7C, LIPA, LIPH, LMAN1, LMNA, LMNB1, LMO7, LOC102723407, LOC102724971, LPO, LRATD2, LRBA, LRG1, LRRC26, LRRC47, LRRFIP1, LSAMP, LSM2, LSM3, LSM6, LSM8, LSP1, LSR, LTA4H, LTBP1, LTF, LUM, LXN, LYN, LYPD2, LYPD3, LYPLA1, LYPLA2, LYZ, LZIC, LZTFL1, MAGOH, MAL2, MAN1A1, MAN1A2, MAN1B1, MAN2A1, MAN2A2, MAN2B1, MAN2B2, MANBA, MANSC1, MAP2K2, MAP2K4, MAP4, MAPK1, MAPK13, MAPK3, MAPK9, MAPRE1, MARCKS, MAT2A, MAT2B, MB, MCFD2, MCTS1, MDH1, MDH2, MDK, MELTF, MESD, MFGE8, MGAM2, MGAT1, MGAT2, MGAT4A, MGAT5, MGLL, MGP, MGST3, MIA, MIA3, MIEN1, MIF, MINPP1, MME, MMP10, MMP7, MMP9, MNDA, MOB1A, MOCS3, MOGS, MPI, MPO, MPST, MRI1, MSI2, MSLN, MSN, MT-CO2, MTAP, MTHFD1, MTPN, MUC1, MUC16, MUC4, MUC5AC, MUC5B, MUCL1, MVK, MVP, MX1, MYCBP, MYDGF, MYG1, MYH14, MYH9, MYL1, MYL12A, MYL6, MYO1C, MYO1D, MYO6, MYOC, MZB1, NAA15, NACA, NADSYN1, NAE1, NAGA, NAGK, NAGLU, NAMPT, NANS, NAP1L1, NAP1L4, NAPA, NAPG, NAPRT, NARS1, NAXD, NAXE, NCALD, NCCRP1, NCKAP1, NDRG1, NDRG2, NDST1, NEBL, NECAP2, NECTIN2, NECTIN4, NEDD8, NEU1, NFKB1, NHERF1, NHERF2, NHLRC2, NHLRC3, NIBAN1, NIBAN2, NIF3L1, NIT2, NKD1, NME1, NME2, NME3, NMT1, NOMO1, NPC2, NPEPL1, NPEPPS, NPLOC4, NPM1, NPNT, NQO1, NQO2, NSF, NSFL1C, NT5C, NT5C2, NT5C3A, NT5E, NUBP2, NUCB1, NUCB2, NUCKS1, NUCLEOLIN, NUDC, NUDT21, NUDT5, NUDT9, NUTF2, NXN, OAF, OARD1, OAS2, OGN, OLA1, OLFM4, OLFML3, OPRPN, ORM1, ORM2, OS9, OSBP, OSTF1, OTUB1, OXR1, OXSR1, P4HB, PA2G4, PABPC1, PABPC4, PACSIN2, PAFAH1B1, PAFAH1B2, PAFAH1B3, PAICS, PAIP1, PAK1, PAK2, PALS1, PAM, PANK4, PARK7, PATJ, PAWR, PBDC1, PCBD1, PCBP1, PCBP2, PCDH1, PCDHB16, PCDHGB7, PCDHGC3, PCMT1, PCNA, PCOLCE, PCYOX1, PCYT2, PDAP1, PDCD10, PDCD4, PDCD5, PDCD6, PDCD6IP, PDGFC, PDIA3, PDIA4, PDIA6, PDLIM1, PDLIM2, PDLIM5, PDXDC1, PDXK, PDZK1IP1, PEA15, PEBP1, PEBP4, PEF1, PEPD, PFDN1, PFDN2, PFDN4, PFDN5, PFDN6, PFKL, PFKP, PFN1, PFN2, PGAM1, PGD, PGK1, PGLS, PGLYRP2, PGM1, PGM2, PGM2L1, PGM3, PHGDH, PHPT1, PHYHD1, PI3, PICALM, PIGR, PIK3IP1, PIP, PIP4K2C, PITHD1, PITPNA, PITPNB, PKM, PKP3, PLA2G15, PLA2G2A, PLA2R1, PLBD1, PLBD2, PLCB1, PLCB3, PLCD1, PLD3, PLEC, PLG, PLIN3, PLOD1, PLOD3, PLP2, PLPBP, PLS1, PLS3, PLTP, PMM2, PMVK, PNP, PNPO, PODXL, POLR1C, PON1, PON3, PPA1, PPA2, PPCS, PPIA, PPIB, PPIC, PPIH, PPIL1, PPL, PPM1B, PPM1L, PPME1, PPP1CA, PPP1CB, PPP1R12A, PPP1R2, PPP1R7, PPP2CA, PPP2R1A, PPP2R2A, PPP2R5D, PPP3CA, PPP5C, PPT1, PRCP, PRDX1, PRDX2, PRDX3, PRDX4, PRDX5, PRDX6, PRELP, PREP, PRKAA1, PRKACA, PRKAG1, PRKAR2A, PRKCD, PRKCSH, PRMT5, PROM1, PROS1, PRPSAP1, PRPSAP2, PRR27, PRR4, PRRC1, PRSS1, PRSS22, PRSS23, PRSS3, PRSS8, PRTN3, PRXL2A, PSAP, PSAT1, PSCA, PSMA1, PSMA2, PSMA3, PSMA4, PSMA5, PSMA6, PSMA7, PSMB1, PSMB10, PSMB2, PSMB3, PSMB4, PSMB6, PSMB7, PSMB8, PSMB9, PSMC1, PSMC2, PSMC3, PSMC4, PSMC5, PSMC6, PSMD1, PSMD10, PSMD11, PSMD12, PSMD13, PSMD14, PSMD2, PSMD3, PSMD4, PSMD5, PSMD6, PSMD7, PSMD8, PSMD9, PSME1, PSME2, PSMF1, PTBP1, PTER, PTGDS, PTGES3, PTGFRN, PTGR1, PTGR2, PTK6, PTK7, PTMA, PTPA, PTPN11, PTPRF, PTPRJ, PTPRK, PTPRS, PTRHD1, PUDP, PURA, PYCARD, PYGB, PYGL, PYM1, QARS1, QDPR, QNG1, QPCT, QSOX1, RAB10, RAB11B, RAB14, RAB15, RAB18, RAB1A, RAB1B, RAB25, RAB27B, RAB2A, RAB4A, RAB5A, RAB5B, RAB5C, RAB6A, RAB7A, RAB8A, RAB8B, RABGGTA, RABGGTB, RAC1, RAC2, RACK1, RAD23B, RALA, RALB, RALY, RAN, RANBP1, RAP1A, RARRES1, RARRES2, RARS1, RBBP4, RBBP9, RBM8A, RBMX, RBP1, RBP4, RCC2, RCN1, RDX, RELCH, RHEB, RHOA, RIPK1, RNASE3, RNASE4, RNASET2, RNH1, RNPEP, RO60, RPA1, RPA2, RPA3, RPIA, RPL10, RPL10A, RPL11, RPL12, RPL13, RPL13A, RPL14, RPL15, RPL17, RPL18, RPL18A, RPL19, RPL21, RPL22, RPL23, RPL23A, RPL24, RPL26, RPL27, RPL27A, RPL28, RPL29, RPL3, RPL30, RPL31, RPL35, RPL35A, RPL36, RPL37A, RPL4, RPL5, RPL6, RPL7, RPL7A, RPL8, RPL9, RPLP0, RPLP1, RPLP2, RPRD1B, RPS10, RPS11, RPS12, RPS13, RPS14, RPS15A, RPS16, RPS17, RPS18, RPS19, RPS2, RPS20, RPS21, RPS23, RPS24, RPS25, RPS26, RPS27, RPS27A, RPS28, RPS3, RPS3A, RPS4X, RPS5, RPS6, RPS6KA3, RPS7, RPS8, RPS9, RPSA, RPSA2, RRBP1, RRM2B, RTCA, RTCB, RTN4RL1, RTRAF, RUVBL1, RUVBL2, S100A1, S100A10, S100A11, S100A12, S100A13, S100A14, S100A16, S100A2, S100A4, S100A6, S100A7, S100A8, S100A9, S100P, SAA2, SAA4, SAMHD1, SAR1A, SARNP, SARS1, SCEL, SCFD1, SCGB1D1, SCGB1D2, SCGB2A1, SCGB2A2, SCIN, SCPEP1, SCRG1, SCRN1, SCRN2, SDC1, SDC4, SDCBP, SDCBP2, SDF4, SEC23B, SEC24C, SEC31A, SELENBP1, SELENOF, SELENOM, SELENOP, SEMA3E, SEMA3G, SEMG2, SEPHS1, SEPTIN11, SEPTIN2, SEPTIN7, SEPTIN8, SEPTIN9, SERBP1, SERPINA1, SERPINA3, SERPINA4, SERPINA5, SERPINA6, SERPINA7, SERPINB1, SERPINB12, SERPINB13, SERPINB2, SERPINB3, SERPINB5, SERPINB6, SERPINB8, SERPINB9, SERPINC1, SERPIND1, SERPINE2, SERPINF1, SERPINF2, SERPING1, SERPINI1, SET, SF1, SFN, SFPQ, SFRP1, SGSH, SH2D4A, SH3BGRL, SH3BGRL2, SH3BGRL3, SH3GL1, SH3GLB1, SH3GLB2, SHBG, SHMT1, SHTN1, SIAE, SIL1, SIRPA, SKIC8, SKP1, SLC12A2, SLC13A2, SLC22A24, SLC25A3, SLC25A5, SLC34A2, SLC38A10, SLC3A2, SLC44A2, SLC5A1, SLC5A8, SLIT3, SLK, SLPI, SMOC1, SMPD1, SMPDL3B, SMR3A, SMR3B, SNAP29, SNAPIN, SNCG, SND1, SNF8, SNRPA1, SNRPB, SNRPD1, SNRPD2, SNRPD3, SNRPE, SNRPG, SNX18, SNX2, SNX5, SNX6, SNX9, SOD1, SOD2, SOD3, SORD, SORT1, SOSTDC1, SPARCL1, SPCS3, SPINT1, SPOCK3, SPR, SPRR1B, SPRR3, SPTAN1, SPTBN1, SPTBN2, SQOR, SRI, SRP14, SRPRA, SRSF1, SRSF2, SRSF3, SRSF7, SRSF9, SSB, SSH3, ST13, ST14, ST3GAL1, ST3GAL4, ST3GAL6, ST6GAL1, ST6GALNAC6, STARD10, STAT1, STAT3, STAU1, STEAP4, STIP1, STK24, STK26, STK39, STOM, STRAP, STX3, STX7, STXBP2, SUB1, SUGT1, SULF2, SULT1A1, SULT2B1, SUMF2, SUMO2, SYNCRIP, TACSTD2, TAF15, TAGLN2, TALDO1, TAOK3, TARDBP, TARS1, TAX1BP3, TBC1D15, TBCA, TCN1, TCN2, TCP1, TES, TF, TFAP2E, TFF1, TFG, TGFB2, TGFBI, TGM1, TGM2, TGM3, THBS1, THBS4, TIMP1, TIMP2, TINAGL1, TJP1, TJP2, TJP3, TKFC, TKT, TLN1, TLR2, TMBIM1, TMED4, TMED9, TMEM132A, TMEM33, TMEM59, TMOD3, TMPO, TMPRSS11D, TMSB10, TMSB4X, TNFAIP2, TNFSF10, TNFSF13, TNPO1, TNPO2, TOLLIP, TOM1, TOR1A, TOR1B, TOR2A, TOR3A, TP53I3, TPD52, TPD52L1, TPD52L2, TPI1, TPK1, TPM1, TPM3, TPM4, TPMT, TPP1, TPPP, TPPP3, TPT1, TRA2A, TRA2B, TRADD, TRAP1, TRAPPC3, TRIM16, TRIM25, TRIM28, TRIM29, TRIP10, TSG101, TSKU, TSN, TSTD1, TTC1, TTC38, TTC9, TTLL12, TTR, TUBA1C, TUBA4A, TUBB, TUBB2A, TUBB3, TUBB4A, TUBB4B, TUBB6, TWF1, TWF2, TXN, TXNDC15, TXNDC16, TXNDC17, TXNDC5, TXNL1, TXNRD1, TYMP, U2AF2, UAP1, UBA1, UBA3, UBA5, UBA6, UBA7, UBE2D2, UBE2H, UBE2I, UBE2K, UBE2L3, UBE2L6, UBE2N, UBE2V1, UBLCP1, UBQLN4, UBR4, UBXN1, UCHL3, UCHL5, UEVLD, UFC1, UFD1, UFM1, UGDH, UGGT1, UGP2, UMPS, UPF1, UPK3BL1, URM1, UROD, USO1, USP14, USP47, USP5, UXS1, VARS1, VAT1, VAV1, VBP1, VCL, VCP, VEGFB, VIM, VMO1, VPS13C, VPS25, VPS26A, VPS28, VPS29, VPS35, VPS36, VPS37B, VPS4A, VPS4B, VSIG10L, VTA1, VTCN1, VTN, VWA1, VWA5A, WARS1, WBP1, WBP2, WDR1, WFDC2, WNK2, XDH, XPNPEP1, XPNPEP3, XPO1, XPO7, XRCC5, XRCC6, XYLT1, XYLT2, YAP1, YARS1, YBX1, YBX3, YIPF3, YKT6, YWHAB, YWHAE, YWHAG, YWHAH, YWHAQ, YWHAZ, ZG16B, ZNF185, ZNF324
Column: iovs-66-13-49_s001.xlsx-Table_S1-Gene

Genes (925): A1BG, A2M, AAMDC, ABCE1, ABCF1, ABHD14B, ABLIM1, ABRACL, ABRAXAS2, ACE, ACLY, ACTN1, ACTN2, ACTN4, ACTR1A, ACYP2, ADGRG1, ADGRG6, ADGRV1, ADIPOQ, ADK, AFM, AGL, AGR2, AGRN, AGT, AHNAK, AHSG, AIMP1, AK1, AK2, AK3, ALB, ALCAM, ALDH3A1, ALDH7A1, ALPL, AMBP, AMY2B, ANGPTL1, ANGPTL7, ANO1, ANP32A, ANP32B, ANPEP, ANXA2, ANXA3, ANXA4, ANXA5, ANXA6, ANXA8L1, ANXA9, AP1B1, AP1M2, AP1S1, AP2A1, AP2A2, APCS, APEX1, API5, APOA1, APOA2, APOA4, APOB, APOC1, APOC3, APOD, APOE, APOH, APOL1, APP, AQP5, ARCN1, ARF1, ARF4, ARF5, ARF6, ARFIP1, ARHGAP1, ARHGDIA, ARL1, ARL8A, ARPC1A, ARPC2, ARPC4, ARPC5, ARPC5L, ARPIN, ARRDC1, ASAH1, ATP1A1, ATP1B1, ATP5F1A, ATP5F1B, ATP5ME, ATP5PO, B2M, B3GALT5, B4GAT1, BAG3, BAIAP2, BCAS1, BCAT2, BCL2L13, BLMH, BLTP2, BPNT1, BRK1, BTF3, BTF3L4, C1QA, C1QB, C1QC, C1R, C1S, C2, C3, C4A, C4B, C4BPA, C5, C6, C6orf132, C7, C8A, C8B, C8G, C9, CA2, CA6, CAB39, CALM1, CALML5, CALR, CALU, CAMP, CANT1, CANX, CAPZA2, CARD9, CARMIL1, CASP7, CAST, CCL28, CD2AP, CD44, CD46, CD55, CD58, CD59, CD5L, CD63, CD81, CD82, CD9, CDH1, CDV3, CEACAM1, CEACAM5, CEACAM7, CFB, CFD, CFH, CFHR1, CFHR2, CFI, CGA, CHI3L1, CHID1, CHST1, CHST14, CIB1, CIRBP, CKB, CLDN3, CLDN7, CLEC3B, CLIC1, CLIC3, CLIC4, CLIC6, CLINT1, CLTA, CLTC, CLU, CMPK1, CNN2, COL6A1, COL6A2, COMMD4, COPA, COPB1, COPG1, COPZ1, CORO1A, COTL1, CP, CPB2, CPD, CPN1, CPN2, CPNE1, CPNE3, CPQ, CREG1, CRISPLD1, CRK, CRKL, CRNN, CRTAC1, CRTAP, CRYM, CSE1L, CSNK2A1, CST1, CST2, CST5, CTNNA1, CTNND1, CTSF, CTSG, CTSH, CTSO, CTSS, CTSV, CTSZ, CTTN, CXCL17, CYCS, CYFIP1, DARS1, DAZAP1, DCN, DCPS, DCTN4, DDB1, DDOST, DDX1, DDX17, DDX23, DDX39B, DDX6, DHX15, DIABLO, DKK4, DMBT1, DNAJB9, DNAJC3, DPP4, DPYSL3, DSC3, DSG2, DYNLL1, DYNLRB1, ECM1, EDN3, EEF1B2, EEF1D, EEF1G, EFEMP1, EFNA1, EGF, EGFL6, EHD1, EHD3, EIF1AX, EIF2S1, EIF2S3, EIF3A, EIF3B, EIF3C, EIF3D, EIF3E, EIF3H, EIF3M, EIF4A3, EML4, ENPP3, ENPP4, ENTPD3, EPB41L1, EPHA7, EPPK1, EPS8L1, EPS8L2, ERO1A, ERP29, ERP44, EVPL, EWSR1, EZR, F11R, F12, F13A1, F2, F3, F5, F9, FAM114A1, FAM3C, FAM3D, FARSA, FARSB, FASN, FAU, FBLN1, FBXO2, FCGBP, FGA, FGB, FGG, FH, FIS1, FKBP3, FLNB, FN1, FOLH1, FOLR1, FSTL1, FTH1, FUBP1, FUT3, FUT6, FZD2, G3BP1, GAA, GALNT2, GALNT3, GALNT6, GART, GAS6, GBA1, GBP1, GC, GDF5, GFPT1, GGH, GGT6, GIPC1, GLB1L, GLIPR2, GM2A, GNA11, GNA13, GNAI2, GNAI3, GNAS, GNB1, GNB2, GNG12, GORASP2, GOT2, GP2, GPC4, GPNMB, GPRC5A, GPRC5B, GPRC5C, GSN, GSTK1, GUK1, GUSB, GYG1, H1-4, H1-5, H2AC11, H2AC21, H2AZ1, H2BC12, H2BC26, H3-3A, H3-7, H4C1, H6PD, HBA1, HBB, HDGF, HDHD2, HDLBP, HINT1, HK1, HLA-A, HLA-B, HLA-C, HLA-DRA, HMGB1, HMGB2, HNRNPA1, HNRNPA2B1, HNRNPA3, HNRNPAB, HNRNPC, HNRNPD, HNRNPDL, HNRNPH1, HNRNPH3, HNRNPK, HNRNPL, HNRNPM, HNRNPR, HNRNPU, HOMER2, HP, HPR, HPX, HRG, HSP90AA1, HSP90AB1, HSP90B1, HSPA13, HSPA5, HSPA8, ICAM1, IDE, IDH2, IDUA, IFI30, IFI35, IGFALS, IGFBP2, IGFBP3, IGFBP6, IGFBP7, IGLL1, IGSF10, IL19, IL1RN, IMPDH2, IPO7, IQGAP1, ITGBL1, ITIH1, ITIH2, ITIH4, ITPA, JCHAIN, JUP, KARS1, KATNAL2, KERA, KHSRP, KLKB1, KNG1, KPNA3, KRAS, KRT13, KRT18, KRT19, KRT24, KRT4, KRT5, KRT7, KRT8, LACRT, LAMC1, LAMP1, LAMP2, LAMTOR3, LANCL1, LAP3, LBP, LCN1, LCN2, LCP1, LDHB, LFNG, LGALS3, LGALS7, LIFR, LIN7C, LIPA, LMNA, LMO7, LOC102723407, LOC102724971, LPO, LRRC26, LSAMP, LSM2, LSM3, LSP1, LTBP1, LUM, LYN, LYPD2, LYPLA2, MAGOH, MAL2, MAN1A1, MAN2A1, MAN2A2, MAN2B1, MANBA, MANSC1, MAP4, MAPRE1, MARCKS, MDH2, MDK, MELTF, MFGE8, MGAT2, MGAT5, MGLL, MGP, MGST3, MMP10, MMP7, MOCS3, MOGS, MPI, MRI1, MSI2, MSLN, MSN, MTPN, MUC1, MUC5AC, MUC5B, MVP, MX1, MYDGF, MYH9, MYL1, MYL12A, MYL6, MYO1C, MYO1D, MYO6, MYOC, MZB1, NACA, NAMPT, NCALD, NDST1, NEBL, NECTIN4, NHERF1, NHERF2, NMT1, NOMO1, NPNT, NQO1, NT5C2, NT5C3A, NT5E, NUCB1, NUCKS1, NUCLEOLIN, NUDT21, NUDT9, OGN, OLFM4, OLFML3, OPRPN, ORM1, ORM2, OS9, OSBP, PA2G4, PABPC1, PABPC4, PALS1, PATJ, PCBP2, PCDHB16, PCDHGB7, PCOLCE, PCYOX1, PDAP1, PDCD10, PDCD6, PDCD6IP, PDIA3, PDIA4, PDIA6, PDZK1IP1, PEBP4, PFDN6, PFN2, PGLYRP2, PGM2, PGM3, PHGDH, PI3, PICALM, PIGR, PLCB1, PLCB3, PLD3, PLG, PLOD3, PODXL, PON1, PPIB, PPIC, PPL, PPM1L, PPP1CA, PPP1R12A, PPP2R2A, PPP3CA, PPT1, PRDX3, PRELP, PRKACA, PRKAR2A, PRKCSH, PROM1, PROS1, PRR27, PRRC1, PRSS1, PRSS8, PRTN3, PRXL2A, PSAT1, PSMA3, PSMA4, PSMA5, PSMA6, PSMA7, PSMB6, PSMB7, PSMD4, PTBP1, PTGDS, PTGFRN, PTMA, PTPRF, PTPRJ, PTPRS, PURA, PYGB, PYM1, QARS1, QSOX1, RAB10, RAB11B, RAB14, RAB15, RAB18, RAB1B, RAB25, RAB27B, RAB2A, RAB4A, RAB5A, RAB5B, RAB5C, RAB6A, RAB7A, RAB8A, RABGGTA, RABGGTB, RACK1, RAD23B, RALA, RALB, RALY, RAN, RAP1A, RARRES1, RBBP4, RBM8A, RBMX, RBP4, RCC2, RCN1, RDX, RHEB, RO60, RPL10, RPL10A, RPL11, RPL12, RPL13, RPL13A, RPL14, RPL15, RPL17, RPL18, RPL18A, RPL19, RPL21, RPL22, RPL23, RPL23A, RPL24, RPL26, RPL27, RPL27A, RPL29, RPL3, RPL30, RPL31, RPL35, RPL35A, RPL36, RPL4, RPL5, RPL6, RPL7, RPL7A, RPL8, RPL9, RPLP0, RPLP1, RPLP2, RPRD1B, RPS10, RPS12, RPS13, RPS14, RPS15A, RPS16, RPS17, RPS18, RPS19, RPS2, RPS20, RPS21, RPS23, RPS24, RPS25, RPS26, RPS27A, RPS28, RPS3, RPS3A, RPS4X, RPS6, RPS7, RPS8, RPS9, RPSA, RPSA2, RRBP1, RTN4RL1, RTRAF, RUVBL1, RUVBL2, S100A1, S100A10, S100A13, S100A14, S100A16, S100A2, SAA2, SAA4, SAR1A, SCEL, SCFD1, SCGB2A2, SCRN2, SDC1, SDCBP, SDCBP2, SEC23B, SELENOF, SELENOM, SEMA3G, SEMG2, SEPHS1, SEPTIN11, SEPTIN2, SEPTIN7, SEPTIN8, SEPTIN9, SERBP1, SERPINA1, SERPINA3, SERPINA4, SERPINA5, SERPINA6, SERPINA7, SERPINB12, SERPINB5, SERPINB8, SERPINC1, SERPIND1, SERPINE2, SERPINF1, SERPINF2, SERPING1, SET, SF1, SFN, SFPQ, SFRP1, SGSH, SH2D4A, SH3BGRL2, SHBG, SIL1, SIRPA, SLC12A2, SLC13A2, SLC25A5, SLC38A10, SLC3A2, SLC44A2, SLC5A1, SLC5A8, SMOC1, SMPDL3B, SMR3A, SMR3B, SNAPIN, SNCG, SND1, SNRPB, SNRPD2, SNRPD3, SNRPE, SNRPG, SNX2, SNX9, SOD1, SOD2, SOD3, SOSTDC1, SPARCL1, SPCS3, SPINT1, SPR, SPRR1B, SPRR3, SPTAN1, SPTBN1, SPTBN2, SRP14, SRPRA, SRSF2, SRSF3, SRSF7, SSB, SSH3, ST13, ST14, ST3GAL1, ST3GAL6, STARD10, STAT3, STK24, STX3, STXBP2, SUB1, SUMF2, SUMO2, SYNCRIP, TACSTD2, TAF15, TALDO1, TARDBP, TF, TFAP2E, TFF1, TFG, TGFB2, TGFBI, TGM1, TGM2, TGM3, THBS1, THBS4, TIMP1, TJP1, TJP3, TKT, TLR2, TMBIM1, TMED9, TMEM132A, TMEM33, TMOD3, TMPO, TNFSF10, TOLLIP, TPD52, TPD52L2, TPM1, TPM3, TPM4, TPP1, TPPP, TRA2B, TRIM29, TRIP10, TSG101, TTR, TUBB2A, TXNDC15, TXNDC17, TYMP, UAP1, UBE2I, UBLCP1, UCHL5, UPK3BL1, USO1, VAT1, VCP, VIM, VMO1, VPS26A, VPS29, VPS35, VSIG10L, VTCN1, VTN, VWA1, WFDC2, WNK2, XDH, XRCC5, XRCC6, XYLT2, YAP1, YBX1, YBX3, YKT6, YWHAG, ZG16B, ZNF185
Column: iovs-66-13-49_s002.xlsx-Table_S2-Gene

Genes (87): A1BG, AFM, AGR2, AGT, AHSG, ALB, ALCAM, AMBP, APCS, APOA1, APOA2, APOA4, APOB, APOC1, APOC3, APOH, APOL1, C1QB, C1QC, C1S, C4A, C4B, C4BPA, C5, C7, C8A, C8B, C8G, C9, CA6, CFB, CFH, CFI, CLEC3B, CRTAC1, ECM1, F12, F2, F9, FGA, FGB, FGG, FN1, GC, HDGF, HMGB1, HNRNPA2B1, HPR, HPX, HRG, IGFALS, IGFBP2, IGFBP6, ITIH1, ITIH2, ITIH4, KERA, KLKB1, KNG1, LBP, LUM, NECTIN4, ORM1, ORM2, PCOLCE, PGLYRP2, PLG, PON1, PTGDS, RBP4, SAA4, SDC1, SERPINA1, SERPINA4, SERPINA5, SERPINA6, SERPINA7, SERPINC1, SERPIND1, SERPINF1, SERPINF2, SHBG, TF, TGFBI, TTR, VTN, YBX1
Column: iovs-66-13-49_s022.xlsx-Secreted_POST_only-Secreted_proteins_D0_only

Genes (12): CGA, CST2, CXCL17, MMP7, MUC5B, OLFM4, PI3, RARRES1, SAA2, SERPINA3, SERPINE2, THBS1
Column: iovs-66-13-49_s023.xlsx-Secreted_J3_only-Secreted_proteins_D3_only

Genes (89): AHNAK, ANP32B, APEX1, ARF6, ATP1A1, ATP1B1, ATP5F1A, CIRBP, DDOST, DDX39B, DIABLO, DSG2, ERP29, EVPL, FARSB, GOT2, GPNMB, H1-5, H2AC11, H2AC21, H2BC12, H3-3A, H4C1, HBA1, HBB, HNRNPA1, HNRNPA3, HNRNPC, HNRNPD, HNRNPH1, HNRNPH3, HNRNPK, HNRNPM, HNRNPU, KRT13, KRT19, KRT7, KRT8, LMNA, LSM3, MAGOH, MDH2, NUCLEOLIN, PRDX3, PTBP1, PTMA, RACK1, RCC2, RPL10A, RPL11, RPL12, RPL3, RPL30, RPL31, RPL4, RPL5, RPL7, RPL7A, RPLP0, RPLP1, RPLP2, RPS10, RPS16, RPS25, RPS28, RPS7, RPSA, RPSA2, S100A10, S100A14, S100A16, SCEL, SET, SNRPB, SNRPE, SOD2, SPTAN1, SPTBN1, SPTBN2, SRP14, SSB, TACSTD2, TALDO1, TKT, TMPO, XRCC5, XRCC6, YBX3, ZNF185
Column: iovs-66-13-49_s025.xlsx-Intra_POST_only-Intracellular_proteins_D0_only

Genes (10): ACTN1, ANO1, AQP5, CA2, CLIC4, MYO1C, NHERF1, RDX, SLC13A2, SLC5A8
Column: iovs-66-13-49_s026.xlsx-Intra_J3_only-Intracellular_proteins_D3_only

Paper: PMC12577742
